Source: Rummagene, which extracts columns of genes from supplementary tables. Genes are given as human symbols even where the study used another organism, and not in the table's order.

Genes (256): ABCB1, ABCC1, ABCC2, ABL1, ACTR3B, AKT1, AKT2, AKT3, ALCAM, ALK, ANLN, APC, APEX1, APOD, AR, ARID1A, ARID1B, ARID2, ATM, ATRX, AURKA, AURKB, BAG1, BCL2, BIRC5, BLVRA, BMP1, BMP2, BMX, BRAF, BRCA1, BRCA2, CAV1, CAV2, CCNA1, CCNA2, CCNB1, CCNB2, CCND1, CCND2, CCNE1, CD24, CD44, CD68, CDC20, CDC6, CDH1, CDH2, CDH3, CDK4, CDK6, CDKN1A, CDKN1B, CDKN2A, CENPF, CEP55, CLDN3, CLDN4, CLDN7, CLTC, CSF1R, CTNNB1, CTSV, CXCL12, CXCR2, CXCR4, CXXC5, DDR2, DHCR24, DUSP4, EGFR, EHF, ELF1, ELF2, ELF3, ELF4, ELF5, ELK1, ELK3, ELK4, EPAS1, EPHA2, EPHB4, ERBB2, ERBB3, ERBB4, ERF, ERG, ESR1, ETS1, ETS2, ETV1, ETV2, ETV3, ETV4, ETV5, ETV6, ETV7, EXO1, EZH2, FASN, FBXW7, FEV, FGFR1, FGFR2, FGFR3, FGFR4, FLI1, FLT1, FLT3, FLT4, FOS, FOXA1, FOXC1, FZD7, GABPA, GAPDH, GNA11, GNAQ, GNAS, GPR160, GRB7, GSTM1, GUSB, HIF1A, HNF1A, HRAS, HSP90AA1, HSPA1A, HSPB1, ID1, ID2, ID4, IDH1, IDH2, IGF1R, INPP4B, ITK, JAG1, JAK1, JAK2, JAK3, JUN, KDR, KIF2C, KIT, KRAS, KRT14, KRT17, KRT5, KRT6A, MAP2K1, MAPK1, MAPK14, MAPK3, MAPK8, MAPT, MCL1, MDM2, MDM4, MELK, MET, MIA, MKI67, MLH1, MLPH, MME, MMP10, MMP11, MMP13, MMP2, MMP9, MPL, MTOR, MYBL2, MYC, NAT1, NDC80, NF1, NFKB1, NFKB2, NOTCH1, NOTCH2, NOTCH3, NOTCH4, NPM1, NRAS, NTRK1, NUF2, OLIG2, ORC6, PAK1, PCNA, PDGFRA, PDGFRB, PGR, PHGDH, PIK3CA, PIK3R1, POU5F1, PTCH1, PTCH2, PTEN, PTPN11, PTTG1, PUM1, RB1, REL, RELB, RET, ROS1, RRM2, SCUBE2, SFRP1, SLC39A6, SMAD2, SMAD4, SMARCB1, SMO, SNAI1, SNAI2, SOX2, SPDEF, SPI1, SPIB, SPIC, SRC, STAT3, STK11, SYK, TBP, TEK, TFRC, TIE1, TIMP2, TIMP3, TIMP4, TMEM45B, TOP1, TP53, TP63, TUBB, TWIST1, TYMS, UBE2C, UBE2T, VCAM1, VEGFA, VHL, VIM, WNT3A, WNT5A, WNT5B, YBX1, ZEB1, ZEB2
Column: 12894_2018_380_MOESM2_ESM.xlsx-Supplementary_Table_2-Gene_Symbol
Caption: We used the Ion Torrent Ampliseq™ cancer panel v**2**  Table S2. Gene list of nCounter CodeSet. (XLSX 20 kb)

Genes (46): ABL1, AKT1, ALK, APC, ATM, BRAF, CDH1, CDKN2A, CSF1R, CTNNB1, EGFR, ERBB2, ERBB4, FBXW7, FGFR1, FGFR2, FGFR3, FLT3, GNAS, HNF1A, HRAS, IDH1, JAK2, JAK3, KDR, KIT, KRAS, MET, MLH1, MPL, NOTCH1, NPM1, NRAS, PDGFRA, PIK3CA, PTEN, PTPN11, RB1, RET, SMAD4, SMARCB1, SMO, SRC, STK11, TP53, VHL
Column: 12894_2018_380_MOESM1_ESM.xlsx-Supplementary_Table_1-Gene
Caption: examines 2855 mutations in 50 commonly mutated oncogenes and tumor suppressor genes (Additional file **1**)  Table S1. List of targeted genes in Ion AmpliSeq™ Cancer Panel v2. (XLSX 79 kb)

Paper: PMC6069868
